Paper: PMC11492420
Source: Rummagene, which extracts columns of genes from supplementary tables. Genes are given as human symbols even where the study used another organism, and not in the table's order.

Column: FEB4-14-1570-s002.xlsx-Table_S1-Supplementary_table_1_Primer_sequences
Genes (11): CDH1, CDH2, CTPS1, FN1, GAPDH, MMP2, MMP9, RPL27, SNAI1, TWIST1, ZEB1

Column: FEB4-14-1570-s002.xlsx-Table_S2-Unnamed_10
Genes (57): AK9, ASMTL, CAD, CANT1, CDA, CMPK1, CMPK2, CTPS1, CTPS2, DCK, DCTD, DCTPP1, DHODH, DPYD, DPYS, DTYMK, DUT, ENPP1, ENPP3, ENTPD1, ENTPD3, ENTPD4, ENTPD5, ENTPD6, ENTPD8, HDDC2, NME1, NME2, NME3, NME4, NME6, NME7, NT5C, NT5C1A, NT5C1B, NT5C2, NT5C3A, NT5C3B, NT5DC4, NT5E, NT5M, NUDT2, RDH14, RRM1, RRM2, RRM2B, TK1, TK2, TYMP, TYMS, UCK1, UCK2, UCKL1, UMPS, UPB1, UPP1, UPP2
